Paper: PMC12619492
Source: Rummagene, which extracts columns of genes from supplementary tables. Genes are given as human symbols even where the study used another organism, and not in the table's order.

Column: 13578_2025_1500_MOESM1_ESM.docx-0-gene
Genes (44): ADARB1, AGBL4, AGTPBP1, ARHGEF28, ARX, ASCL1, B2M, B4GALT6, CEND1, CHD5, CHRNB2, CNTN2, DISC1, DRD1, EMX1, EPHA4, FAIM2, FEZF2, GBX2, GLI2, GSX1, HOXC10, HOXD10, HPRT1, ID4, KNDC1, LHX5, LHX6, LMX1A, MNX1, MYCBP2, NPY, NR4A2, OTP, POU4F1, PRDM8, SHANK3, SKOR2, SLC4A10, SMO, SPTBN4, TBR1, WDR47, WNT1

Column: 13578_2025_1500_MOESM1_ESM.docx-1-Gene
Genes (28): ADARB1, AGBL4, AGTPBP1, ARHGEF28, ARX, B4GALT6, CEND1, CHD5, CHRNB2, CNTN2, DRD1, EMX1, EPHA4, FAIM2, FEZF2, HPRT1, KNDC1, LHX6, MYCBP2, NPY, NR4A2, PRDM8, SHANK3, SLC4A10, SPTBN4, TBR1, WDR47, WNT1
